Gene lists read by software from the paper's tables and supplementary files (Rummagene). Names were converted to human gene symbols, whatever the organism studied; row order is not kept.

Genes (15): POLR3E C12orf57 CDK5RAP1 CKLF C2 C9 POLR3G C7 C6 C3 POLR3F BBS9 C4A MIEN1 C5
Column: 41467_2024_47952_MOESM1_ESM.pdf-32-O5

Genes (11): C4A C9 C12orf57 POLR3E PSMD1 C7 POLR3F MIEN1 C6 CD82 CDK5RAP1
Column: 41467_2024_47952_MOESM1_ESM.pdf-32-N1

Paper: PMC11063064
